Paper: PMC12261838
Gene lists read by software from the paper's tables and supplementary files (Rummagene). Names were converted to human gene symbols, whatever the organism studied; row order is not kept.

Column: 12967_2025_Article_6734.nxml-Table_1-Gene_symbol
Genes (137): ABI3BP ACSL1 ACTR2 ACTR3 AFM AHCY ALDOA ANXA5 APOE ARHGDIA ARPC5 ATP2B4 ATP5F1A C1S C3 CALR CAP1 CAT CAV1 CAVIN1 CD109 CDH13 CFB CFL1 CLTC CLU COL12A1 COL18A1 COL1A1 COL1A2 COL6A1 COL6A2 CSPG4 CXCL2 DCN DNPEP DPYSL2 DSP ECM1 EEA1 EEF1A1 EEF2 EHD1 EMILIN1 ENO1 FAH FBLN1 FBN1 FLNB FLNC FTL GALNT5 GAPDH GDI1 GNB1 GSN GSTM2 GSTP1 HNRNPA1 HSP90AA1 HSPA1A HSPA4 HSPA5 HSPA8 HSPB1 HSPG2 IQGAP1 ITIH2 ITIH4 LAMA4 LAMB1 LAMC1 LAP3 LCN2 LDHA LDHB LGALS3 LGALS3BP LRP1 LTBP1 LTBP2 LTF LYZ MDH1 MDH2 ME1 MFAP4 MPO MYH9 MYO1C NID1 NME1 NRP1 P4HB PCOLCE PDIA3 PEBP1 PFN1 PGD PGK1 PKM POSTN PPIA PPIB PPP1CC PRDX6 PSMA2 PSMA3 PSMA4 PSMA5 PSMA6 PSMA7 PSMB1 PSMB5 PXDN RAB7A RIDA RTN4 S100A8 SERPINF1 SLC2A1 SPARC SRGN TAGLN TALDO1 TGFBI TGM2 TIMP1 TNC UBB UBE2N UGP2 VCAN VCP VTN WDR49 YWHAZ

Column: 12967_2025_Article_6734.nxml-Table_2-Gene_symbol
Genes (16): ALDH2 ANXA1 CD248 EHD2 EPB41L3 FGG MSN PSMA1 PSMB4 PTX3 SPTAN1 SPTBN1 TLN1 TPI1 VCL YWHAG
